Paper: PMC11837653 (part 1 of 3)
Source: Rummagene, which extracts columns of genes from supplementary tables. Genes are given as human symbols even where the study used another organism, and not in the table's order.

Column: 12967_2024_6051_MOESM13_ESM.xlsx-Sheet1-Unnamed_2
Genes (38): A2M, AAAS, AADAT, AARS1, ABAT, ABCA1, ABCA2, ABCA3, ABCB1, ABCB11, ABCB6, ABCB7, ABCC1, ABCC2, ABCC4, ABCC8, ABCE1, ABCF2, ABI1, ABI3BP, ABL1, ABLIM1, ACACA, ACE, ACHE, ACKR3, ACTA1, ACTN2, ACVR1, ADAM10, ADAM17, ADAR, ADD1, AIMP2, AK2, ALDH18A1, APH1A, APOH

Column: 12967_2024_6051_MOESM13_ESM.xlsx-Sheet1-Unnamed_3
Genes (47): ABCA2, ABCA3, ABCB4, ABCB8, ABCC3, ABCC5, ABCE1, ABCG2, ABCG4, ABHD2, ABI1, ABL1, ACAA1, ACACA, ACAT2, ACE, ACHE, ACKR3, ACOX2, ACP1, ACRBP, ACTA2, ACTB, ACTR2, ACVR1B, ACVR2A, ADA, ADAM10, ADAM19, ADAM9, ADGRG1, ADIPOR2, ADM, ADORA2B, AIFM3, AKT3, AMD1, ANP32E, APC, APOL6, APP, ARFGAP1, ARRB1, ATOX1, AXIN1, B2M, BYSL

Column: 12967_2024_6051_MOESM13_ESM.xlsx-Sheet1-Unnamed_4
Genes (47): ABCA3, ABCB9, ABCD2, ABHD2, ABHD4, ABI1, ABR, ACAA2, ACKR1, ACLY, ACOX2, ACRV1, ACSL1, ACSL3, ACSS2, ACTC1, ACTR3, ACVR1B, ACVRL1, ADAM12, ADAM17, ADAM9, ADCY6, ADD3, ADORA2B, ADRA2B, AFAP1L2, AGER, AGL, AGO2, AIMP2, AMOT, ANKH, ANP32E, AREG, ARID4A, ARID4B, ARID5B, ASF1A, ASNS, AXIN2, BATF2, CAT, CBX3, CCND1, CCND2, CHGA

Column: 12967_2024_6051_MOESM13_ESM.xlsx-Sheet1-Unnamed_5
Genes (47): ABCA4, ABCC5, ABHD6, ABLIM1, ACADL, ACADM, ACHE, ACP5, ACSL3, ACTA1, ACTG1, ACTL7B, ACTN1, ACTN4, ACVR1B, ACVR2A, ADAM8, ADCY2, ADD3, ADGRL2, ADRA2C, ADRM1, AGRN, AHCY, AK4, AKAP10, AKAP7, ALAS1, ANG, ANPEP, ANXA1, AP1G1, AP3S1, ARL4A, ASF1B, ATF3, ATF5, BAK1, BCAR3, BST2, CCND2, CDK4, CDK5R1, CDKN2D, COL3A1, CUL1, DCX

Column: 12967_2024_6051_MOESM13_ESM.xlsx-Sheet1-Unnamed_6
Genes (48): ABCA5, ABCC8, ACADM, ACADSB, ACO2, ACSL6, ACTC1, ACTG2, ACTR2, ACVR2A, ADA, ADAD1, ADAMDEC1, ADAMTS1, ADCY1, ADGRE1, ADH4, ADORA2B, AFF1, AGO4, AHNAK, AK3, AKAP12, AKAP13, AKR1B10, AKT1, ALDOA, ANG, ANXA1, AP2B1, APEX1, APLP1, APP, ATAD2, ATF4, ATP2B1, ATRX, AUTS2, BMP2, C1S, CBL, CDK6, COL5A2, CSNK1E, DCTPP1, DLL1, DPP4, EGLN2

Column: 12967_2024_6051_MOESM13_ESM.xlsx-Sheet1-Unnamed_7
Genes (48): ABCA6, ABCD1, ACADS, ACADVL, ACOX1, ACTN1, ACTN2, ACTR3, ADAM2, ADCY9, ADD1, ADGRA2, ADM, ADRM1, AEN, AGGF1, AGR2, AHR, AK1, AK4, AKT1, AKT1S1, ALCAM, ALDOA, ALMS1, ALOX12B, AMD1, ANXA5, AP2M1, APOA1, AREG, ATF3, ATF6, ATP6V0A4, AURKA, B2M, B4GALT1, BMPR1A, BUB3, CASP1, CCL7, CELSR1, CTNNB1, CXCL6, DDX18, DTX1, ELP4, ERCC2

Column: 12967_2024_6051_MOESM13_ESM.xlsx-Sheet1-Unnamed_8
Genes (47): ABCA8, ABCD2, ACADVL, ACAT1, ACLY, ACOX2, ACTN2, ACTN3, ADCYAP1, ADD2, ADD3, ADGRL4, ADORA2B, AK1, AK3, AKAP12, AKR1A1, AKT3, ALCAM, ALDH3A2, ALDOB, ALDOC, ALS2, AMBN, AP2M1, AP2S1, APBB1, APOA4, APOC1, ATP6V0D1, ATP8B1, AURKB, AVPR1A, B4GALT5, BANK1, BASP1, BMPR2, C1QBP, CASP8, CCR1, CNTFR, CUL1, DTX2, DUSP2, FES, FGFR1, FOXA2

Column: 12967_2024_6051_MOESM13_ESM.xlsx-Sheet1-Unnamed_9
Genes (48): ABCA9, ABCD3, ACAT2, ACO2, ACOX3, ACTN3, ADAM12, ADIPOR1, ADIPOR2, ADRM1, AFF1, AGFG1, AKAP12, AKT1, ALDH3B1, ALDH7A1, ALDOC, ALOX15B, ALYREF, AMACR, AMPH, ANLN, ANTXR2, AP3B1, APOBEC3F, APOC2, APOM, ARF1, ARHGDIG, B2M, B4GALT1, BAG3, BARD1, BATF2, BAX, BCL2A1, BDNF, CAD, CCRL2, CD14, CDH1, CRMP1, DKK1, DTX4, EXOSC5, FOXO1, FSTL1, FTL

Column: 12967_2024_6051_MOESM13_ESM.xlsx-Sheet1-Unnamed_10
Genes (49): ABCD1, ACAA1, ACO2, ACOX1, ACP1, ACTN4, ADCY9, AFG3L2, AGPAT4, AHR, AK4, AKAP1, AKAP4, AKT2, ALDH1A3, ALDH9A1, AMFR, AMPD3, ANKRA2, ANXA13, ANXA2, ANXA4, AP3S1, APC, APOBEC3G, APOC3, APRT, AQP3, ARHGDIA, ARPP21, BANF1, BCAP31, BCAT1, BCL3, BGN, BIRC5, BPGM, BRCA1, CANX, CD36, CD47, CDK9, DKK4, DPYSL2, FARSA, FBXW11, G6PC2, G6PD, ITGAV

Column: 12967_2024_6051_MOESM13_ESM.xlsx-Sheet1-Unnamed_11
Genes (48): ABCD2, ACOT2, ACOT8, ACP2, ADAM15, ADCY6, AEBP1, AHSP, AIFM1, ALDH1A2, ALDH3B1, ALDOA, ALOX15, ANGPTL4, ANKH, ANXA4, ANXA5, ANXA9, APAF1, APLNR, APLP1, APOC1, ARAP3, ARCN1, ARF4, ARL6IP1, ARPC3, ARRB2, ASB7, BCL10, BCL6, BIRC5, BMP1, BRCA1, BST2, CALR, CBX3, CD160, CD38, CD74, CDKN1C, DLL1, ETS2, FZD1, GCG, GCLC, GNL3, JAG1

Column: 12967_2024_6051_MOESM13_ESM.xlsx-Sheet1-Unnamed_12
Genes (48): ABCD3, ACOT8, ACOX1, ACSM1, ADAM23, ADIG, AGL, ALAD, ALAS1, ALDH1A3, ALDOB, AMFR, ANKZF1, APBB2, APP, APPBP2, AQP9, AREG, ARF1, ARF6, ARL4A, ARPC5L, ASNS, ATF1, ATF3, ATOX1, ATP4A, BCAM, BCL2L1, BCL3, BHLHE40, BMP1, BRCA2, BTG1, CADM1, CCL2, CCNA2, CD44, CMPK2, CROCC, CTNNB1, DVL2, FZD5, GCK, GCLM, GLI1, GRWD1, JAG2

Column: 12967_2024_6051_MOESM13_ESM.xlsx-Sheet1-Unnamed_13
Genes (49): ABCG4, ACOX1, ACSL1, ADAM9, ADH1C, ADIPOQ, AGRN, ALAS2, ALDH6A1, ALG1, AMMECR1, ANXA2, ANXA9, ARFGAP3, ARFGEF1, ARHGEF9, ARID5B, ARL3, ART3, ASNS, ATF3, ATF5, ATP2A2, ATP6V1B1, BATF, BCAP31, BCL2L10, BIRC2, BRCA1, BRMS1L, BRPF3, BUB1, C1QA, C1R, CAB39, CALD1, CCT2, CD9, CEBPB, CMTR1, CRYBG1, ENG, FRAT1, FZD7, GLRX, HEY1, HK2, HNF1A, KCNJ8

Column: 12967_2024_6051_MOESM13_ESM.xlsx-Sheet1-Unnamed_14
Genes (49): ABCG8, ACSL1, ACSL4, ADAMTS5, ADH5, ADIPOR2, AK1, ALDH1L1, ANG, ANGPTL4, AQP3, ARFGEF1, ARFIP2, ASCL1, ATF3, ATP1B1, ATP2A2, ATP2B1, ATP6V1C1, ATXN2, AURKA, AZGP1, BAIAP2, BARD1, BATF3, BCL2L11, BIRC3, BOLA2, BUB1B, BUB3, C1QA, C1R, C1S, C2, CAB39L, CALU, CCT3, CEBPG, CNP, CNTFR, CX3CL1, FKBP1A, FZD1, GLRX2, HES1, HEY2, HSPD1, IAPP, LPL

Column: 12967_2024_6051_MOESM13_ESM.xlsx-Sheet1-Unnamed_15
Genes (50): ACSL1, ACSL4, ACSL5, ADH7, ADRA1B, AGPAT3, AKT2, ALDH6A1, ANGPTL4, ANKH, AR, ARFGEF2, ARHGAP10, ASS1, ATP2B4, ATP2C1, ATP5F1A, ATP5MC1, ATP6V1F, ATP7A, AVPR1A, B2M, BAK1, BCL2, BCL2L2, BMP2, BMPR1B, BRAF, BRF2, C1QC, C1S, CALR, CAP2, CAPG, CASP1, CASP8AP2, CBX5, CCT4, CHAC1, CRLF2, CSF1, DCBLD2, FNTA, FZD8, GPX3, HEYL, HSPE1, INS, L1CAM, LRPAP1

Column: 12967_2024_6051_MOESM13_ESM.xlsx-Sheet1-Unnamed_16
Genes (49): ACSL5, AHCY, AIFM1, AKT2, ALB, ANK1, ANKRD2, ANKZF1, ANO1, AREG, ARFIP1, ARHGAP27, ATP2B4, ATP2C1, ATP5F1B, ATP6V1D, AXL, B3GALT6, B4GALT1, BAK1, BAX, BCL2L1, BGN, BRDT, BTG1, BUB1, C1R, C2, CAMK4, CANT1, CAPG, CARTPT, CASP3, CBS, CBX1, CCNB2, CCT5, CKS1B, CSF1, CXCL10, EFNA5, FURIN, GNAI1, GPX4, IMP4, INSM1, JAG1, LDB1, LUM

Column: 12967_2024_6051_MOESM13_ESM.xlsx-Sheet1-Unnamed_17
Genes (49): ACSM3, AGXT, AK2, AKR1C2, AKT3, ALDH1A1, ANXA10, APLNR, AQP3, ARHGAP29, ARL3, ARPP19, ATP1A1, ATP5F1C, ATRN, AURKA, B4GALNT2, BAG1, BCL2L11, BDKRB1, BHLHE40, BID, BLCAP, BMPR1B, BTG2, C1S, C3, CAMK4, CASP4, CCL11, CCN1, CCNA2, CCNE1, CCNO, CCT7, CD9, CDK1, CNOT2, CSF2, CXCL11, EPHB4, GSR, HDAC1, HDAC11, IPO4, ISL1, KAT2A, MSX1, MYH9

Column: 12967_2024_6051_MOESM13_ESM.xlsx-Sheet1-Unnamed_18
Genes (48): ACSS1, AKR1C3, AKR1D1, ALDH2, ALDH9A1, ALOX15B, APOD, ARHGAP4, ARHGEF12, ARTN, ASB13, ATP5F1D, ATP6V1B1, ATRX, BATF, BCAN, BCAT1, BEST1, BID, BIK, BMP2, BTG3, C2, C5, C8A, CAMKK2, CASP7, CCL13, CCN2, CCNA1, CCNB2, CCP110, CDA, CDC20, CDK2, CHKA, CNOT4, CSF2RA, DDX60, FLOT2, HDAC2, HHEX, HIPK2, LAS1L, LFNG, LMO2, NF1, NRP1

Column: 12967_2024_6051_MOESM13_ESM.xlsx-Sheet1-Unnamed_19
Genes (47): ADH1C, ALAS1, ALDH1A1, ALDOA, AMH, APP, ARG1, ARHGAP5, ARL2BP, ATP5F1E, ATP6V1H, ATXN1, AURKA, B4GALT1, BCL2, BHLHE40, BIRC3, BMP2, BMPR2, BST2, BTG1, C3, C8B, CACNA1F, CASP8, CCL19, CCL2, CCNB2, CCND1, CD44, CDC20, CDC45, CDK4, CETN2, CLU, CNOT6, CSF2RB, DHX58, GAS1, HDAC5, HMOX2, ID1, MAFB, MAML2, MAP3K6, NKX6-1, OLR1

Column: 12967_2024_6051_MOESM13_ESM.xlsx-Sheet1-Unnamed_20
Genes (47): ADH7, ALDH2, ALDH8A1, AMIGO1, ANGPT1, ARHGDIA, ASNS, ATG10, ATP2A1, ATP5MC1, ATP7A, B3GALT6, BAG1, BCKDHB, BCL10, BGN, BLVRB, BMF, BSG, BTG2, C4BPB, C8G, CA2, CACNG1, CCL2, CCL20, CCND3, CCNF, CCT6B, CD59, CDC25A, CDK2, CDKN1A, CLP1, CPEB2, CSF3R, CXXC1, EIF2AK2, GATA3, HEY1, ID2, IPCEF1, MCM4, NEUROD1, NOTCH1, NRCAM, PDGFA

Column: 12967_2024_6051_MOESM13_ESM.xlsx-Sheet1-Unnamed_21
Genes (49): ADIPOR2, ALDH3A1, ALDH9A1, AMIGO2, ANGPTL4, ARHGEF11, ATG4A, ATP5MC2, ATP6AP1, AVL9, B3GAT1, BCL11B, BDNF, BET1, BHLHE40, BMP2, BTG1, BTG3, BUB1, C3AR1, C9, CACNA1B, CALCB, CAPG, CASP1, CCL22, CCL4, CCL5, CCNT1, CDC14B, CDC25B, CDH11, CDK1, CDK4, CDKN1B, CMPK2, CTNNB1, CXCL1, DCP1A, ELF1, GHRL, HEY2, ID3, JUNB, MCM5, NEUROG3, NOTCH2, NRP1, PF4

Column: 12967_2024_6051_MOESM13_ESM.xlsx-Sheet1-Unnamed_22
Genes (49): ADSL, ALDH9A1, AMACR, APLP2, ARHGEF12, ARHGEF6, ATP5MC3, ATP6V0A1, B3GAT3, BAG1, BCL2, BHLHE40, BIRC3, BNIP3, BNIP3L, BTG2, C5AR1, CA12, CA2, CACYBP, CADM1, CALML5, CAPN2, CAPN3, CCL4, CCL5, CCL7, CCND2, CDC20, CDCA3, CDH2, CDK6, CDKN3, CFL1, CLNS1A, COX17, CXCL10, CXCL16, DCP2, EPSTI1, GSTM3, IFNGR2, JAG1, LAMTOR5, MPHOSPH10, NKX2-2, NOTCH3, NRP2, PGLYRP1

Column: 12967_2024_6051_MOESM13_ESM.xlsx-Sheet1-Unnamed_23
Genes (50): ALAD, ANGPTL3, APOA1, APOE, ARHGEF2, ARPC2, ATP5ME, B3GNT3, BACH1, BDKRB2, BHLHE40, BMP2, BMPR1A, BRCA1, BRS3, BTG3, CA2, CALCRL, CALM1, CALR, CAMK1D, CAPN5, CASP3, CAT, CAV2, CCL5, CCN1, CCND3, CD274, CDC25A, CDCA8, CDH6, CENPN, CFTR, CLTC, CNBP, CSTF3, CXCL11, CYP51A1, DCTN1, GBP2, HSPB1, JAG2, JUNB, LSP1, MRTO4, NKX6-1, OPHN1, POSTN, PPARD

Column: 12967_2024_6051_MOESM13_ESM.xlsx-Sheet1-Unnamed_24
Genes (50): ALDH1A1, AOX1, AQP9, ARAF, ARHGEF3, ATP1A3, ATP5MF, B4GALT1, BCAM, BHLHE40, BLVRB, BPGM, BTG1, BTG2, C4BPB, CACNA1A, CACNA2D2, CALM3, CANX, CAPN9, CASP9, CCL17, CCL7, CCND1, CCND2, CCNG1, CD38, CD63, CDC25B, CDK1, CDK7, CHFR, COL11A1, COPS5, CSNK2B, CXCL13, DAD1, DBI, DDIT4, DHCR7, GBP4, IL2RB, KAT2A, KLF10, MBP, MYBBP1A, PAK3, PLG, PRG2, PRKCA

Column: 12967_2024_6051_MOESM13_ESM.xlsx-Sheet1-Unnamed_25
Genes (49): ALDH3A1, AP4B1, AR, ARHGEF7, ARL4A, ATP5MG, B4GALT1, B4GALT2, BIN1, BLVRA, BTBD3, BTG3, CA12, CA2, CALCR, CAP2, CASP1, CCDC106, CCL2, CCND2, CCND3, CCNF, CCNK, CCNL1, CD40, CD9, CDC27, CDK4, CEL, CHRM4, CLCN3, COL12A1, COX5A, CXCL3, CXCR4, DCTN4, DDX10, DHCR24, EBP, GMPR, IL2RG, LEF1, LEFTY2, MGST1, MYC, PAX4, PML, PSEN2, PTK2

Column: 12967_2024_6051_MOESM13_ESM.xlsx-Sheet1-Unnamed_26
Genes (49): ALDH3A2, APOE, ARL8A, ATL2, ATP5PB, ATXN1, B4GALT4, BAIAP2, BLVRB, BTC, CACNA1H, CALB2, CASP1, CASP10, CASP3, CASP6, CAV1, CCL20, CCNA1, CCND3, CCNE1, CCNG1, CCP110, CCRL2, CD69, CDC45, CDKN1A, CFB, CLGN, CLN5, CLN6, COL16A1, CSTF2, CXCL9, DAPP1, DDB1, DKC1, DNAJB9, ECH1, HELZ2, LTBP2, LYN, MAML1, MPO, NDUFAF4, PAX6, PSENEN, PTCH1, S100A4

Column: 12967_2024_6051_MOESM13_ESM.xlsx-Sheet1-Unnamed_27
Genes (50): ALDH9A1, AQP9, ATG4B, ATP1B3, ATP5PD, B4GALT7, BBOX1, BMP1, BMP2K, C3AR1, CACNG1, CALCR, CASP2, CASP3, CAV1, CCK, CCL22, CCN1, CCN5, CCR1, CCR4, CCR8, CCT6A, CD44, CD74, CD81, CDC6, CDKN1B, CFD, CLN8, CLPB, CLTA, COL1A1, CTPS1, DDB2, DDIT3, DNAJA4, DNTT, ELK4, ERRFI1, HERC6, LYPD3, MAP3K7, MSRA, MYC, NIP7, PCSK1, RASA1, RBX1, SERPINA5

Column: 12967_2024_6051_MOESM13_ESM.xlsx-Sheet1-Unnamed_28
Genes (49): ALDOA, ARG1, ATP5PF, ATP5PO, AURKA, BCAR3, BIK, BNIP3L, CA2, CADM2, CAMK2B, CANT1, CASP3, CASP4, CAVIN1, CCL24, CCNA1, CCND3, CCR2, CD207, CD44, CD69, CD82, CD86, CD9, CDC42BPA, CDC7, CDKN2A, CFH, CLTC, CLVS1, CNBP, COL1A2, CUL1, DGCR8, DNAJB9, DUSP3, EBI3, ELL2, ETHE1, HLA-C, MAL, NCOR2, NDUFA6, NOC4L, PCSK2, RTN1, SAP30, SLCO2A1

Column: 12967_2024_6051_MOESM13_ESM.xlsx-Sheet1-Unnamed_29
Genes (50): AOC3, ARG2, ATP5PO, BAZ2A, BCAR1, BMP6, BPGM, BPNT1, CAB39L, CADM3, CASP4, CASP5, CASQ1, CAVIN3, CBFA2T3, CCL5, CCND1, CCNE1, CCR5, CD40LG, CD48, CD80, CDC25A, CDH13, CDK1, CDK13, CDKN1A, CDKN2C, CFI, CNIH2, COG2, COL3A1, CRABP1, CYC1, DGUOK, DNAJC3, E2F1, ELOVL5, FABP5, FAS, IFI27, MDGA1, NCSTN, NDUFB4, NOG, NOLC1, PDX1, SCG2, SKP1, SPP1

Column: 12967_2024_6051_MOESM13_ESM.xlsx-Sheet1-Unnamed_30
Genes (50): APEX1, ARPP19, ATP6AP1, BCKDHA, BCL2L11, BSG, CACNA1H, CALB2, CASP6, CASP7, CASQ2, CAT, CBL, CCL7, CCN1, CCN5, CD1D, CD44, CD79B, CD80, CD83, CDC34, CDK4, CDK5R1, CDKN1A, CDKN1B, CDKN3, CFB, CLU, COIL, COL4A1, COPB1, CRABP2, DDX18, DUT, ECSIT, EDC4, FADS1, FADS2, GRB2, IFI30, NCOA6, NDUFS2, NKD1, NOP16, PKLR, PMEPA1, SHH, ST3GAL6, STC1

Column: 12967_2024_6051_MOESM13_ESM.xlsx-Sheet1-Unnamed_31
Genes (49): AQP7, ASL, ATP6V0B, BCL2L13, BCR, BTG2, CAP1, CAPN5, CASP7, CASP9, CAV3, CBR4, CCN2, CCND1, CCR7, CD2, CD81, CD9, CDC5L, CDH16, CDKN1A, CDKN1B, CDON, CENPE, CFH, CFP, CH25H, COL4A2, COMP, COPB2, CRAT, CRISP2, DDX21, EDEM1, EDF1, EGFR, FASN, FKBP5, HAX1, IFI35, NOP2, NOTCH1, NQO1, NTNG1, PPM1A, SCGN, SLIT1, TCF7L2, THBD

Column: 12967_2024_6051_MOESM13_ESM.xlsx-Sheet1-Unnamed_32
Genes (50): ATOH8, ATP6V0C, AUH, BCL6, BIN1, BTRC, CASP6, CASP8, CBLB, CBX8, CCN5, CCRL2, CD209, CD247, CD36, CD44, CD83, CDC20, CDK2, CDKAL1, CDKN2A, CDKN2C, CEBPB, CELF2, CENPM, CIITA, COL5A1, COPE, COPS5, CPB2, CROT, CSNK2A2, CTBP1, DEK, EEF2, EIF1B, EIF4E, FBXO6, GNAI3, HMOX1, IFI44, NOP56, NOTCH4, OXSR1, PCSK9, PPP1CA, SEC11A, THY1, TIMP1, WNT2

Column: 12967_2024_6051_MOESM13_ESM.xlsx-Sheet1-Unnamed_33
Genes (49): ATP2A2, ATP6V0E1, BCKDHB, BIRC5, C3, CASP9, CCL20, CCL5, CCNG2, CD14, CD274, CD28, CD44, CD86, CDC6, CDH13, CDKN1C, CDKN2AIP, CDKN3, CEBPD, CELSR1, CELSR2, CHEK1, CITED2, CMKLR1, COL5A2, CORO1A, CPN1, CST8, CTPS1, CTSC, CYP27A1, DHX15, EIF2AK3, ELL, FASLG, FDFT1, GPD1L, IFI44L, IFNAR1, NPM1, NUMB, PDLIM1, PKHD1, PPP1R15A, SLC2A2, TLE1, TNFRSF21, WNT5A

Column: 12967_2024_6051_MOESM13_ESM.xlsx-Sheet1-Unnamed_34
Genes (47): ATP6V1C1, BCAR1, BLVRA, BRCA2, CA1, CAT, CAV1, CCND2, CD276, CD36, CD3D, CD40, CDC42SE2, CDH1, CDK1, CDKN1A, CDKN2B, CELSR2, CENPA, CFLAR, CHEK2, CHRNG, CMPK2, COL11A1, COL5A3, CPQ, CTH, CYP39A1, DBF4, DHCR24, DNM1L, DUT, EIF2S1, ELOA, FDPS, FGF17, GSR, IFIH1, IFNGR1, PA2G4, PFKP, PLAUR, PPARD, RAB31, SPCS1, TLE3, VAV2

Column: 12967_2024_6051_MOESM13_ESM.xlsx-Sheet1-Unnamed_35
Genes (49): ATP6V1D, BCAT1, BMPR1B, BUB1, CA2, CAVIN1, CCNA1, CCSER2, CD34, CD3E, CD40LG, CD48, CDC6, CDKN1B, CDO1, CEBPA, CELSR2, CENPA, CENPE, CFD, CHPT1, CHST2, CIT, CLCF1, CMTR1, COL1A1, COL6A2, CRIP2, CTSC, CYP46A1, DCC, DHRS3, DOP1A, EEF1B2, EIF4A1, ERCC1, FGF22, GLDC, GUCY1A1, IFIT2, IFNGR2, PES1, PRDX1, PSEN2, RHCG, RHOA, SRP14, UNC5C, VCAN

Column: 12967_2024_6051_MOESM13_ESM.xlsx-Sheet1-Unnamed_36
Genes (48): ATP6V1E1, BLVRB, BPHL, CAPZB, CAST, CAVIN2, CCND1, CD37, CD3G, CD46, CD55, CD86, CDCP1, CDKN1C, CEBPG, CENPF, CGRRF1, CHPF, CHPT1, CHRNA1, CISH, CKM, CKS1B, COL1A2, COL6A3, CSF1, CSF2RB, CSRP1, CXCR4, CYP7A1, DDX25, DIO1, DST, EIF1AX, EIF4A2, ERCC2, FGF6, GNAI1, H1-0, IFIT3, IL10RB, PHB1, PRDX2, PTCH1, RTN4RL1, SERPINE1, SRP9, VEGFA

Column: 12967_2024_6051_MOESM13_ESM.xlsx-Sheet1-Unnamed_37
Genes (49): ATP6V1F, BPHL, CA2, CAT, CCDC88A, CCND2, CCNG2, CD4, CD55, CD69, CD99, CDADC1, CDKN1C, CHAF1A, CHKA, CHPF2, CHRNB1, CHST2, CHST8, CKS2, CLCA2, CLDN16, CLDN7, COL3A1, COL7A1, CSF2, CTSB, CXCL10, CYB5B, CYP7B1, DDX4, DLG4, EGFR, EIF2S1, EIF4A3, ERCC3, GNA14, GPX8, HERC3, IFITM1, IL12RB1, PLK1, PRDX4, RBPJ, SCUBE1, SKI, SRPRB, VLDLR, VTN

Column: 12967_2024_6051_MOESM13_ESM.xlsx-Sheet1-Unnamed_38
Genes (46): ATP6V1G1, CA2, CA4, CCDC28A, CCNB2, CD14, CD151, CD40, CD59, CD70, CDH1, CFB, CHEK1, CHRNA5, CHRNG, CHST1, CHST3, CISH, CLDN8, CLIC3, CNOT9, COL5A2, COL8A2, COQ8A, CTSE, CXCL1, CXCL11, CYP51A1, CYP8B1, DMC1, ECH1, EIF2S2, EIF4E, ERCC4, ERGIC3, GNGT1, GSTM2, HMGCR, IFITM2, IL13RA1, PLK4, PRDX6, SHROOM2, SKIL, SKP2, SST

Column: 12967_2024_6051_MOESM13_ESM.xlsx-Sheet1-Unnamed_39
Genes (46): ATP6V1H, CA6, CASP6, CCND3, CD2, CD2AP, CD302, CD40LG, CD82, CDA, CDH11, CFH, CHMP1A, CHST12, CITED2, CKAP4, CKB, CLCN2, CLPS, COLGALT1, CSE1L, CSRNP2, CTSH, CXCL10, CXCL12, CXCL9, DAB2, DAPP1, DHCR24, DMRT1, ECI2, EIF3B, EIF4EBP1, ERCC5, GALC, GRB2, GUSB, HMGCS1, IFITM3, IL15RA, PPAN, PRNP, SLC20A1, SLC22A12, STXBP1, TCF7

Column: 12967_2024_6051_MOESM13_ESM.xlsx-Sheet1-Unnamed_40
Genes (46): BAX, CAT, CBR1, CD36, CD38, CD47, CDC27, CDH13, CDH15, CDKN1A, CFHR2, CHST2, CKM, CKS1B, CLIC3, CLSTN3, CLTB, COCH, COL5A1, COMP, CTCF, CTSD, CTSK, CXCL11, CYP26B1, DBP, DDIT3, DDX60, DIO1, DNAJB8, EHHADH, EIF3D, EIF4G1, ERCC8, GBF1, GRK2, HMGCR, HOMER2, IL15, IL17RA, PPRC1, PTPA, SLC2A4, SMAD1, SYT13, TP53

Column: 12967_2024_6051_MOESM13_ESM.xlsx-Sheet1-Unnamed_41
Genes (47): BCKDHA, CBR1, CBR3, CD44, CD7, CDC42, CDH3, CDK5R1, CDKN2C, CDR2, CHST2, CHST4, CIDEA, CKMT2, CKS2, CNP, CNTFR, COL6A1, COPA, COX6C, CP, CTPS1, CTSF, CTSO, CXCL2, DDAH1, DDIT4, DEPTOR, DHX58, DIO2, DPEP3, EIF3J, ELOVL5, ERN1, FEN1, GLA, GSK3B, HMGCS1, HPGD, IL17RB, IL4R, PRMT3, SBNO2, SLC34A3, SMAD3, VDR, WNT1

Column: 12967_2024_6051_MOESM13_ESM.xlsx-Sheet1-Unnamed_42
Genes (45): BDH2, CCL25, CD1D, CD69, CD74, CDC42BPA, CDH4, CEBPB, CHCHD10, CHST6, CIRSR, CLEC4A, CLEC5A, CLU, COL2A1, CPE, CRLF1, CSF1, CSRP2, CTCF, CTSV, CXCL3, CYFIP2, DCK, DDX39A, DHCR7, DLC1, EFHC1, EIF2AK2, EIF4A1, ELOVL3, EPHX2, ERO1A, GMPR2, GNAS, HRAS, HSD17B14, HSD17B7, IL18R1, IL7, PUS1, SCAF4, SMAD6, SRPX, WNT5B

Column: 12967_2024_6051_MOESM13_ESM.xlsx-Sheet1-Unnamed_43
Genes (43): CASP7, CD36, CD79A, CDC25B, CDC42EP1, CDH6, CFB, CHUK, CITED2, CLCN3, CMKLR1, CNN3, COPZ2, CREG1, CSF2, CTHRC1, CUL1, CXCL12, CXCL6, CXCR4, DCLRE1B, DCT, DCXR, DHCR24, DHRS2, DLG1, EIF4E, EIF4E3, EPHX2, ERCC1, EXOC2, EZH2, GOLGA4, GPX4, HSP90B1, IDI1, IL1B, IRF1, RABEPK, SELENOS, SMAD7, SULF2, WNT6

Column: 12967_2024_6051_MOESM13_ESM.xlsx-Sheet1-Unnamed_44
Genes (45): CD80, CDA, CDC42EP2, CDH8, CDK2, CEL, CFH, CIDEA, CLDN3, CLIC2, COL15A1, COQ8A, COX10, CPE, CSF1, CST7, CTSV, CUL3, CXCL1, CXCL14, DCN, DCTPP1, DDB2, DENND5A, DHCR7, DHRS3, DMAC2L, DPP4, EIF4G2, EPSTI1, ERCC3, EXOSC1, FADS1, GAD1, GOSR2, GSDME, IL1R1, IL2RG, INPP4B, IRF2, JAG1, RCL1, SMURF1, SOD1, THY1

Column: 12967_2024_6051_MOESM13_ESM.xlsx-Sheet1-Unnamed_45
Genes (44): CD86, CDC42EP4, CDK8, CDKN1A, CDO1, CIDEA, CLDN9, CLU, CMBL, COL1A1, COX11, CPA2, CPOX, CROT, CSF3, CTLA4, CUL4A, CXCL12, CXCL2, CYP26B1, DDIT3, DDX39A, DHFR, DLC1, DNAJB4, DUSP1, DUSP14, EIF4H, ESR2, EXOSC10, FADS2, FAS, GAPDHS, GTF2A2, ICA1, IL1R2, IL4, INSIG1, IRF7, LDLR, RRP12, SMURF2, SOD2, TMEM8B

Column: 12967_2024_6051_MOESM13_ESM.xlsx-Sheet1-Unnamed_46
Genes (42): CD8A, CDK1, CDKN1B, CDSN, CES1, CLN6, CMPK1, COL3A1, COL4A2, COX15, CPB1, CPOX, CSF2, CSF3R, CTSZ, CUL5, CXCL6, CYB5B, CYP4F11, DDIT4, DEK, DRAM1, DUSP6, DYNLT3, DYRK1A, EBP, EPRS1, EXOSC2, FABP6, FCGR1A, FDXR, GFI1, GTF2B, IGF2R, IL2RA, IQGAP2, IRAK4, IRF9, LGALS3, RRP9, SPTBN1, SRXN1

Column: 12967_2024_6051_MOESM13_ESM.xlsx-Sheet1-Unnamed_47
Genes (44): CD8B, CDK5RAP2, CERCAM, CFB, CFLAR, COG2, COL15A1, COL4A2, COX17, CP, CPEB3, CPT1A, CSF2RA, CTNS, CX3CL1, CXCL10, CXCL8, CYB5R1, DBF4, DCXR, DEF6, DEPDC1, DPYSL4, DUSP1, EDEM1, EEIG1, EFEMP1, ERH, EXOSC4, F10, FADS1, FGL2, GC, GMCL1, GTF2F1, IL2RG, ISG15, ITGAV, ITPR2, KIF1B, LGMN, SLC19A1, STK25, TGFB1

Column: 12967_2024_6051_MOESM13_ESM.xlsx-Sheet1-Unnamed_48
Genes (44): ACKR5, CD96, CENPE, CLDN11, CLU, CNDP2, COL4A1, COL5A1, COL6A2, COX4I1, CPM, CPT2, CTSB, CTSS, CXCL10, CYFIP1, CYP11B2, CYP1A1, DAB2, DDX39A, DGKA, DHCR7, DIAPH3, DTNA, DUSP2, EEF1E1, EGR3, ERBB2, ETF1, EXOSC5, F11, FDPS, FPR1, GCLM, GTF2H1, IL3RA, ISG20, KLK2, KRT18, LCK, LPL, SLC29A2, TGFBR1, TXN

Column: 12967_2024_6051_MOESM13_ESM.xlsx-Sheet1-Unnamed_49
Genes (44): CDKN2A, CENPF, CLDN14, COL6A3, COMT, COPB2, COQ3, COX5A, CPQ, CRAT, CREBBP, CTSE, CXCL10, CXCL11, CYP39A1, DCN, DCPS, DDX21, DHRS2, DKC1, DLGAP5, DNTTIP2, DUSP1, DUSP4, EGLN3, ELF1, EXOSC7, EXOSC9, F12, F3, FIS1, GBP4, GNMT, GRM8, GTF2H3, IL4R, KLK3, LAMP2, LAMP3, LSS, MAP2K3, SORD, TGIF1, TXNRD1

Column: 12967_2024_6051_MOESM13_ESM.xlsx-Sheet1-Unnamed_50
Genes (42): CFP, CLDN15, COQ5, COX5B, COX6A2, CPAP, CR1, CROT, CRYZ, CTH, CXCL6, CXCR4, DAAM1, DCC, DENND5A, DGAT1, DKK1, DLG5, DMD, DNMT1, DRAM1, DUSP5, EDN2, EIF2S2, ELF3, F13B, FAM120A, FBLN5, FKBP14, GBP6, GNPAT, GSG1, GTF2H5, IL6, KRT19, LAP3, LMAN1, MAL2, MAP2K6, SRM, THBS1, TXNRD2

Column: 12967_2024_6051_MOESM13_ESM.xlsx-Sheet1-Unnamed_51
Genes (42): CEP131, CLDN18, COQ9, COX6A1, COX7A1, CR2, CRP, CRTAM, CTNNB1, CXCL8, CXCR4, CYP1A1, DCAF10, DCBLD2, DHRS3, DLG4, DLK2, DNAJC1, DONSON, DPYSL3, DR1, EDN1, EFNA1, EI24, ELOVL2, ELOVL5, F2, FBL, FHL2, FUS, GCH1, GSTK1, GSTM3, GTF3C5, IL6ST, KRT8, LGALS3BP, M6PR, MAP3K7, MVD, SUPV3L1, TJP1

Column: 12967_2024_6051_MOESM13_ESM.xlsx-Sheet1-Unnamed_52
Genes (42): CEP192, CLDN19, COX6A1, COX6B1, CRAT, CSAD, CSF1, CSRP1, CXCL9, CYB5A, CYLD, CYP4A11, DCAF11, DNAJA1, DNAJC12, DNMBP, DRC1, DSCC1, DST, DTNB, DTYMK, EFNA1, EFNA3, ELOVL5, ELOVL6, ELP1, F2RL2, FASTKD4, FYN, G3BP1, GEMIN4, GPR18, GUK1, H1-6, HACL1, HAO2, IL7, LIFR, LPAR6, MAPK1, MVK, TRIM33

Column: 12967_2024_6051_MOESM13_ESM.xlsx-Sheet1-Unnamed_53
Genes (42): CEP250, CLDN4, COX6C, COX7B, CRYAB, CSK, CTSB, CXCR6, CYB5A, CYP4A22, DAP, DCN, DCUN1D1, DNAJB1, DOCK2, DUSP2, DUT, E2F1, ECM1, EDAR, EGFR, EGR1, ENDOD1, ENO1, EPHA2, F3, FZD2, GLO1, GOSR2, GZMA, HAO1, HBZ, HCLS1, HMGCL, IL9R, LMAN1, LY6E, MAPK10, MON2, NFIL3, TCOF1, UBE2D3

Column: 12967_2024_6051_MOESM13_ESM.xlsx-Sheet1-Unnamed_54
Genes (43): CEP57, CLDN5, COX7A2, COX8A, CSRP3, CTSC, CTSS, CYBB, CYFIP2, D2HGDH, DAP3, DDIT4, DMTN, DUSP6, DYNLT3, E2F2, E2F5, E2F8, ECM2, EDN1, EEF1AKMT1, EGR2, ENO1, EPHX1, EPRS1, ESRP2, F8, GCNT1, GNL3, H2AX, HELZ2, HOXB1, HPRT1, HRAS, HSD17B11, INHBE, MAF, MAPK8, MOV10, NAPA, NIBAN1, TFB2M, WWTR1

Column: 12967_2024_6051_MOESM13_ESM.xlsx-Sheet1-Unnamed_55
Genes (42): CEP72, CLDN6, COX7A2L, CPT2, CTF1, CTSD, CXCL13, CYP17A1, DCBLD2, DCN, DECR1, DEPDC1, E2F2, E2F3, EDIL3, EDN2, EED, EEIG1, EGR3, EIF2S3, EMP1, ENO2, EPS8L2, ERO1A, F9, FARP1, GJA1, GOT2, HERC6, HERPUD1, HSD11B2, HSD17B4, HSPA1L, IMPDH2, IRF1, MAK, MAPK9, MVB12A, NAPG, NSDHL, TMEM97, XIAP

Column: 12967_2024_6051_MOESM13_ESM.xlsx-Sheet1-Unnamed_56
Genes (41): CKAP5, CLDN7, COX7B, CRAT, CTSH, CXCL9, CYP1A1, DAPK2, DDIT3, DHCR24, DLD, E2F4, EBI3, EFEMP2, EFHD1, EGR3, EHD1, EIF2AK1, EIF2S1, EIF5, ENG, ENO3, ERCC5, ETF1, FASN, FBN1, GRK5, GSPT1, HIF1A, HSD17B11, HSD17B6, HSP90B1, HSPA2, IRF9, ITPA, MAP7, MAPKAP1, MX1, OCRL, PCYT2, UNG

Column: 12967_2024_6051_MOESM13_ESM.xlsx-Sheet1-Unnamed_57
Genes (42): CLASP1, CLDN8, COX7C, CS, CTSL, CXCR3, CYP1A2, DENND2B, DFFA, DLD, DPYSL4, EDN1, EFNA5, EGF, EIF1, ELL2, ELN, ELOVL5, ENO2, ENPP1, EPB41L3, ERO1A, ESPL1, F2R, FADS1, FCMR, FGA, H2AZ1, HAS2, HLA-A, HSD17B4, HSD3B1, HSPA4L, HSPA5, ITGA4, LIG1, MERTK, MKNK1, NCOA7, PAM, PDK3, UTP20
